Paper: PMC7145927
Gene lists read by software from the paper's tables and supplementary files (Rummagene). Names were converted to human gene symbols, whatever the organism studied; row order is not kept.

Column: IJPH-48-1543.nxml--Variable
Caption: The results are presented in **Table 1**  The correlation between stress factorsRORARCUGPROPUPPLNPPRIMLSSWCUNPTS
Genes (7): CALR, LIAS, OPN1LW, PLN, RGN, UPP1, USP4
